Paper: PMC12144007
Source: Rummagene, which extracts columns of genes from supplementary tables. Genes are given as human symbols even where the study used another organism, and not in the table's order.

Column: 12672_2025_Article_2633.nxml-Table_2-Gene
Genes (10): SRC, PARP1, AKT1, ESR1, MDM2, PTGS2, PPARG, MMP9, EGFR, STAT3

Column: 12672_2025_Article_2633.nxml-Table_3-Ligands
Genes (8): EGFR, PPARG, ESR1, MDM2, STAT3, MMP9, PARP1, SRC
